Paper: PMC12885914
Gene lists read by software from the paper's tables and supplementary files (Rummagene). Names were converted to human gene symbols, whatever the organism studied; row order is not kept.

Column: tcr-15-01-39-supplementary.pdf-0-TNFRSF17
Genes (9): CXCR4 PVR CCL19 IL6R CD86 CD27 CCL2 TNFRSF14 CD48

Column: tcr-15-01-39-supplementary.pdf-1-Gene
Genes (8): IL10RB LAG3 CD70 VTCN1 CXCL12 IL6 ICOS IL10

Column: tcr-15-01-39-supplementary.pdf-2-CCL5
Genes (6): CXCL8 CXCL9 CXCL2 CXCL12 XCL1 CXCL11
